Gene lists read by software from the paper's tables and supplementary files (Rummagene). Names were converted to human gene symbols, whatever the organism studied; row order is not kept.

Genes (5): CD40 CD274 TNFRSF4 TNFRSF18 CTLA4
Column: CDI2012-818214.nxml--Target
Caption: are now under clinical development are OX40 (CD134), CD40, GITR, and 4-1BB (CD137) (http://www.clinicaltrials.gov/) (**Table 1**)  Current clinical trials in melanoma using monoclonal antibodiesCTLA-4PD-1PD-L14-1BBCD40GITROX40

Paper: PMC3386565
